Paper: PMC6387455
Source: Rummagene, which extracts columns of genes from supplementary tables. Genes are given as human symbols even where the study used another organism, and not in the table's order.

Column: ijms-20-00641.nxml--Cytokine_Chemokine
Caption: increase, when monocytes were co-cultured with CX3CL1-SGHPL-4 cells, compared to controls after 6 h (**Table 2**)  Released cytokines and chemokines in co-cultures of SGHPL-4 cells and human primary monocytesMIFIL8CCL2IL6CCL24IL16CCL19CCL13CXCL16CCL20CCL3CCL8CXCL11CXCL5CXCL1CCL21CXCL6IL10IL1β
Genes (18): CXCL16, IL6, CCL2, CXCL8, CCL19, CXCL6, IL16, CCL8, CCL13, CCL20, CXCL1, CXCL5, MIF, IL10, CCL24, CXCL11, CCL21, CCL3
